Paper: PMC5826274 (part 1 of 2)
Gene lists read by software from the paper's tables and supplementary files (Rummagene). Names were converted to human gene symbols, whatever the organism studied; row order is not kept.

Column: elife-30649-supp5.xlsx-proteinEdgeList-node1
Caption: score to yield the highest confidence interactions between genes with the greatest network importance (**Supplementary file 5**)  STRING database protein interaction dataPairwise protein level interactions between genes in singing and learning modules. These nodes were linked with edges and presented as Figure 7. Columns are defined as follows: [A-B] Nodes 1 and 2, one of which is in a song production module and the other in a learning module. [C-F] Methods for weighting the protein interaction scores as described in Methods: Protein Interaction Networks and Scaling of Interaction Confidence Scores. Figure 7 uses weighted kIN (column C) as the metric for dictating edge width
Genes (466): AATF, ABCC8, ACP1, ACTB, ACTL6A, ACTR2, ACTR3, ACTR6, ACVR1, ACVR2A, AGMAT, AGO3, AGT, AHI1, ALAS1, ALS2, AMOTL2, ANAPC4, ANPEP, ANXA1, AQP3, ARAP3, ARF4, ARFGEF1, ARG2, ARHGAP10, ARHGAP18, ARHGAP20, ARHGAP26, ARHGAP45, ARHGEF7, ARPC1A, ARPC5, ASAP1, ASAP2, ASF1A, ATAD5, ATF2, ATIC, B4GALT7, BAIAP2, BARD1, BCL11A, BCL2, BHLHE41, BIN1, BIRC3, BMAL1, BMPR1A, BPNT2, BRCC3, BRD8, BTG1, BUB1, CAB39, CALM1, CAPZB, CBL, CBX4, CCAR1, CCDC12, CCN1, CCNC, CCND2, CCNE1, CCNE2, CCNT2, CCR4, CD40, CDC14A, CDC23, CDCA8, CDH11, CDH18, CDH7, CDH9, CDK19, CDK8, CDKN1B, CEBPG, CENPU, CEP70, CFLAR, CHN1, CLASP2, CNOT1, CNOT6L, CNTN2, COPS5, CREM, CRNKL1, CRY1, CSE1L, CSNK2A1, CTNNA1, CTNNB1, CTNND1, CUL5, CUX1, CYFIP1, DDIT4, DDX18, DDX20, DDX54, DEF6, DEPDC7, DHX8, DLC1, DLL4, DNAJC8, DOCK7, DOK1, DTX4, E2F3, ECT2, EDN1, EED, EFNB1, EFNB2, EGR2, EGR3, EIF1AX, EIF3I, EIF4E, EIF5, ELAVL4, ELF1, ELOC, ENTPD5, EPC1, EPHA4, EPHA5, EPHB3, EPS8, ERCC6, ETF1, EXOC2, EXOC3, EXOC6, EXOSC7, EZH2, FAF2, FBXL3, FES, FGD3, FGD4, FGFR1OP2, FOS, FOXO1, FOXO3, FZD3, GFER, GGCT, GGCX, GNA11, GNAI1, GNAL, GNB5, GRB10, GRIA2, GRM1, GSS, GTF3A, GUCY1A1, GUCY1B1, H2AZ1, H2BC11, HCRT, HDAC4, HDAC7, HEBP1, HIC1, HMGB1, HMGXB4, HNRNPD, HNRNPK, HNRNPU, HSPE1, HTATSF1, HTR1E, HTRA2, ICMT, ING3, INPP4A, INPP5A, IPO7, IPPK, IRF1, IRF2, IRS1, IRS2, ITGB1, ITGB2, ITGB3, ITPKA, KALRN, KCNJ4, KCNJ8, KCTD10, KITLG, KLF5, KMT5B, KRIT1, LAP3, LFNG, LIN54, LIN7C, LPIN1, LSM8, MAML3, MAPK12, MDFIC, MED17, MED20, MED23, MED28, MEF2A, MFN1, MID1, MITF, MLC1, MLH1, MNAT1, MOB4, MRPL24, MRPL33, MRPL39, MRPS11, MRPS18C, MRPS25, MRPS5, MRPS9, MRTFA, MTA1, MTNR1B, MYH9, MYO5A, MYO9A, MZT1, NAMPT, NCBP1, NCBP2, NCK2, NCKAP1, NCOA2, NCOA6, NDEL1, NFKB1, NFYB, NGEF, NHEJ1, NIFK, NMI, NOC2L, NOP2, NOP56, NOS2, NR2C2, NR3C1, NR4A1, NRP2, NSL1, NTS, NUP107, NUP210, NUP54, NVL, ODC1, OGG1, ORC3, P2RY1, P2RY2, PAPOLA, PARD6G, PDCD6IP, PDE3B, PDE7B, PDGFB, PDGFRB, PER2, PES1, PHC2, PHLPP1, PI4K2B, PI4KB, PICALM, PIK3C2A, PIP5K1A, PKD1, PKN3, PLAU, PLCG2, PLEKHG5, PLK2, POLR2L, POMP, PPARD, PPM1B, PPP1CA, PPP3CA, PPP3CB, PPP3R1, PPP4R2, PRICKLE1, PRKACB, PRKAG2, PRKAR2A, PRKAR2B, PRKCE, PRKCI, PRKG2, PRKN, PROC, PSEN1, PSMA2, PSMA3, PSMA4, PSMC6, PSMD1, PSMD10, PSMD14, PSME4, PTP4A3, PXN, RAB14, RAB27A, RAB5A, RAC1, RAC2, RAD1, RAD18, RAD51AP1, RAD51C, RALBP1, RAMAC, RANBP2, RAP1B, RBBP7, RBL2, RBX1, RCC1, RCHY1, RGS3, RHEB, RHOA, RIN3, RNF146, RPA3, RPAP1, RPF1, RPL18A, RPL19, RPL22, RPL37, RPL7A, RPL8, RPS12, RPS2, RPS27L, RPS6, RPS6KB1, RPS7, RPS8, RRM2B, RRS1, SCYL2, SDC2, SEC11A, SEL1L, SERPINH1, SFN, SGK1, SGK3, SGO2, SHMT1, SIK1, SIKE1, SKP2, SMAD7, SMARCA1, SMARCD3, SMURF1, SNAP25, SNAP29, SNW1, SOCS2, SPI1, SPOPL, SREBF1, SRF, SRP54, SRP9, SRSF7, SSR1, SSR2, SSTR1, STARD13, STARD8, STAT3, STK11, STK24, STRN3, STUB1, STX17, STX1A, STX8, TAB2, TAC1, TAF1A, TAF5, TAF7, TANK, TBK1, TBL1XR1, TBP, TDP2, TEAD1, TEAD4, TFDP1, TIPIN, TLN1, TMEM214, TNFRSF1A, TNKS2, TOLLIP, TOPBP1, TOPORS, TRAM1, TRRAP, TSR1, TUBGCP3, TUBGCP6, U2AF1, UBA6, UBE2D1, UBE2N, UFM1, USP13, USP15, UTP15, UTP20, UTRN, VAV2, VAV3, VCL, VEGFA, VPS37C, VPS4B, VTA1, WAPL, WDR75, WNT1, WNT10A, WNT4, WRN, XIAP, XRCC3, XRCC6, YAP1, YWHAB, YWHAH, YWHAQ, YWHAZ, ZFYVE19, ZWILCH, ZYX

Column: elife-30649-supp5.xlsx-proteinEdgeList-node2
Genes (490): ABCC8, ACTB, ACTL6A, ACTR2, ACTR3, ACVR1, ACVR2A, ADRA1D, AGO3, AGT, ALG2, ANAPC4, ANPEP, ANXA1, ARAP3, ARF4, ARG2, ARHGAP10, ARHGAP18, ARHGAP20, ARHGAP26, ARHGAP45, ARHGEF7, ARPC4-TTLL3, ARPC5, ASAP1, ASAP2, ATF2, ATR, BAG1, BAIAP2, BARD1, BCL2, BDNF, BIN1, BMAL1, BMI1, BMP3, BPNT2, BRCA2, BRCC3, BRF1, BUB1, CALM1, CAPZA2, CBFB, CBL, CBLL1, CBX4, CCAR1, CCN2, CCNC, CCNE1, CCNE2, CCR4, CCT4, CD3G, CD40, CD47, CDC14A, CDC23, CDC73, CDCA8, CDH11, CDH18, CDH7, CDH8, CDK11A, CDK19, CDK8, CDKN1B, CEP152, CEP192, CEP63, CEP70, CETN2, CFLAR, CHCHD4, CHD9, CHMP1B, CHN1, CISH, CKAP5, CLASP2, CLSPN, CNEP1R1, CNOT7, CNTN2, COPS5, CPAP, CRBN, CREM, CRNKL1, CRY2, CRYZ, CSE1L, CTCF, CTNNA1, CTNNB1, CTNND1, CTPS1, CTR9, CXCR4, DBF4, DCAF12, DCAF5, DDIT4, DDX20, DDX3X, DDX54, DFFB, DHX15, DLC1, DLL4, DNAJC8, DNM1L, DOK1, DSCC1, DUSP5, DUSP6, DYNC2I2, E2F3, ECT2, EDN1, EED, EFNB2, EIF1AX, EIF3I, EIF3L, EIF4E, ELP2, ENTPD5, EPHA4, EPHA5, EPHB3, EPS8, ERCC6, ETF1, ETS1, EXOC3, EXOC5, EZH2, FAHD1, FANCB, FANCL, FBXL3, FBXO31, FBXO6, FBXW5, FES, FGD3, FGD4, FLNC, FMR1, FOS, FOSL2, FOXO1, FOXO3, FXR1, FZD5, GCAT, GCLM, GEMIN8, GFRA1, GGCT, GLI3, GNAI1, GNB5, GORAB, GRAMD2B, GRB10, GRIA1, GRM1, GTF2A1, GTF3A, GUCY1A1, H2AZ1, H2BC11, HCRT, HDAC4, HMGB1, HNRNPD, HNRNPK, HNRNPU, HSBP1, HTR1E, HTR2A, IFNGR1, IMPA1, IMPA2, INCENP, ING2, IPMK, IRF2, IRS1, IRS2, ITGB1, ITGB2, ITGB3, ITK, ITPR3, KALRN, KITLG, KLHL21, KLHL25, KLHL9, KPNA4, KRIT1, LAP3, LIN7A, LLGL1, LLGL2, LSM6, MACROH2A1, MAML3, MAP3K7, MARK3, MCF2, MCM4, MED17, MED20, MED23, MEF2A, MID1IP1, MITF, MLC1, MLH1, MLH3, MNAT1, MOB4, MRPL19, MRPL24, MRPL39, MRPS11, MRPS15, MRPS18A, MRPS18C, MRPS5, MRPS9, MTA1, MTF2, MTHFD2, MTNR1B, MTPN, MYLK, MYO5A, MYO9A, MZT1, NAP1L4, NAPG, NCBP1, NCBP2, NCKAP1, NCOA2, NCOA6, NDEL1, NFKB1, NFX1, NGEF, NIFK, NLK, NOC2L, NONO, NOP2, NOP56, NOS2, NPHP1, NR0B1, NR2C2, NR2F2, NR4A1, NSL1, NTRK2, NTS, NUP210, NUP54, NUP62CL, OAT, OAZ1, ODC1, ORC3, P2RY1, P2RY2, P4HA1, PAPSS1, PAPSS2, PARD6G, PDCD10, PDCD4, PDCD6IP, PDE10A, PDE3A, PDGFB, PDGFRB, PELI1, PER2, PES1, PHC2, PHLPP1, PHLPP2, PIK3C2A, PIP5K1A, PLAU, PLCG2, PLEKHG5, PLK3, PLK4, PLRG1, PNPT1, POLD3, POLH, POLR2L, POMP, PPM1A, PPP1CA, PPP2R2B, PPP2R5C, PPP3CA, PPP3CB, PPP4R2, PRICKLE1, PRKACB, PRKAG2, PRKAR2B, PRKCE, PRKCI, PRKD1, PRKN, PROC, PSEN2, PSMA2, PSMA3, PSMC6, PSMD1, PSMD10, PSMD14, PSME4, PTPRR, PWP1, PXN, RAB14, RAB5A, RAC1, RAC2, RAD1, RAD51C, RAD52, RAN, RANBP2, RAP1B, RAPGEF4, RARB, RASGRF1, RBBP7, RBX1, RGS11, RGS3, RHEB, RHOA, RHOBTB2, RNF146, RNF8, RPF1, RPL17, RPL18A, RPL19, RPL22, RPL37, RPL8, RPS12, RPS2, RPS27L, RPS6, RPS7, RPS8, RRS1, RUFY1, RUVBL2, RYBP, SAT1, SCAI, SDC2, SEC11A, SEL1L, SERPINC1, SERPINH1, SF1, SFN, SGO2, SHMT1, SIK1, SIK2, SIKE1, SIVA1, SKA3, SKIL, SKP2, SLIT2, SMAD7, SMARCA1, SMARCD3, SMN1, SMURF1, SNAP25, SNW1, SOCS2, SON, SORBS2, SPRY2, SRP9, SRSF7, SSR1, SSR2, SSTR1, STARD13, STARD8, STK11, STK24, STRN3, STUB1, STX17, STX8, TAB2, TAC1, TAF1A, TAF2, TAF5, TBC1D4, TBK1, TBL1XR1, TCF20, TDP2, TEAD1, TFDP1, TGFB2, TIMM9, TIRAP, TLE1, TLN1, TMED5, TMEM67, TNKS2, TRAM1, TTK, TUBGCP3, TUBGCP4, U2AF1, UBASH3B, UBE2D1, UBE2J1, UBE2N, UBE3A, UCHL3, UIMC1, USP12, USP13, USP4, VAMP1, VAV2, VAV3, VEGFA, VPS37C, VSNL1, VTA1, VTI1A, WAPL, WDR1, WDR6, WDR75, WNT1, WNT10A, WNT4, WRN, WRNIP1, WWC1, XIAP, XRCC3, XRCC6, YAP1, YWHAB, YWHAH, YWHAQ, YWHAZ, ZBTB17, ZFYVE19, ZMPSTE24, ZMYM2, ZNF143, ZNRF2, ZWILCH

Column: elife-30649-supp2.xlsx-black_Diseases-Matched_Genes_for_Genetic_Associations
Caption: (positively correlated to learning) are shown in Figure 3E with comprehensive results presented in **Supplementary file 2**  GeneAnalytics gene ontology information(A) xlsx workbook containing gene ontology information from the GeneCards GeneAnalytics module. For each module, there are four tabs sorted by default by descending module significance. Columns within each module are defined as follows: (1) Diseases: [A] Enrichment score. [B] Enrichment term. [C] Disease category. [D] Total genes annotated with this term. [E] Genes in this module annotated with this term. [F] Human gene symbols for genes in column E. [G] Link to disease page in GeneCards database. [H] Genetic associations (if applicable). [I] Matched genes for genetic associations (if applicable). [J] Differentially expressed in diseased tissues. [K] Matched genes for differential expression in diseased tissues. [L-P] Module and term significances for all behavior metrics (see Materials and methods). (2) GO – Biological Process, GO – Molecular Function, Pathways: [A] Enrichment score. [B] Enrichment term or pathway name. [C] Total genes annotated with this term or pathway. [D-E] Number and symbol of genes in this module annotated with this term. [F] Link to AMIGO or PathCards site for ontology term or pathway. [G-K] Module and term significances for all behavior metrics (see Materials and methods)
Genes (136): ADNP, AFF1, AGL, AHI1, ALS2, ANO3, ARX, ATP2C1, ATPAF1, ATR, BCL2, BIN1, BIRC3, BRCA2, C2CD3, CACNA1D, CALM1, CAT, CCDC40, CDKN1B, CDS1, CEP126, CEP152, CEP63, CHD2, CILK1, CNTN4, COA8, CTCF, CTNNB1, CYP4V2, DDX11, DLL4, DMXL2, DNAJC13, DNAL1, DOCK7, DSC2, DTNA, DYNC2I1, EIF2AK3, EPS8, ERV3-1, ETFDH, EVC, EVC2, FANCB, FGD3, FGD4, FGF9, FHL5, FLRT3, FLVCR2, GADL1, GDAP1, GNA11, GNAL, GPR161, GRM1, GUCY1A1, HMGB3, HPS3, IFT122, IL12B, KAT6B, KCNA1, KIAA0586, KIAA1549, KIF14, KRIT1, LCA5, LIAS, LPIN1, MBD5, MCM3AP, MEF2A, MITF, MLH1, MLH3, MLLT10, MMAA, MPLKIP, MYLK, NDUFB3, NGLY1, NIN, NLGN4X, NONO, NPC1, NR3C1, NSD1, NUP107, PDK3, PEX1, PEX26, PKD2, PLAU, PLK4, POMT2, PPM1K, RFT1, RNASET2, RPGR, RRM2B, RTTN, RUNX1T1, SCG3, SERAC1, SERPINB6, SGCB, SIX3, SLC11A1, SLC20A2, SLC26A4, SLC49A4, SOX2, SRD5A3, SUGCT, SYT14, TAB2, TBC1D4, TBL1XR1, TBP, TECPR2, TGFB2, TTC7A, TTLL5, TUBGCP4, TUBGCP6, UQCRB, UROC1, WDR19, ZBTB42, ZC4H2, ZFHX4, ZFYVE26

Column: elife-30649-supp2.xlsx-blue_Diseases-Matched_Genes_for_Genetic_Associations
Genes (109): ACTB, AFF4, ALG2, ARC, ARHGAP26, BACH1, BDNF, CCN2, CCND2, CD320, CD3G, CERS3, CHST3, CHSY1, CLIC2, CNTN2, CTNNA1, CXCR4, DHDDS, DUSP6, EFNB1, EGR2, ERLIN1, ETV4, ETV6, FHL3, FLNC, GGCX, GJB1, GLIS2, GOSR2, HIC1, IKZF3, IRF1, ITGB2, ITGB3, ITK, ITPR3, KCNJ8, KITLG, KLF1, KRT17, LFNG, LIMK1, LMNA, MFSD2A, MRTFA, MYO5A, NABP1, NDUFS1, NECTIN1, NOP10, NR4A3, OAZ1, ORAI1, PCSK1, PDE3A, PDGFB, PDGFRB, PDHA1, PKD1, PLEKHG4, PLEKHG5, PRKAR2A, PRPF3, PXN, RAC2, RAD51C, RARS1, RFXANK, RHBDF2, RILP, RIT1, RNF213, RP2, RPS7, SERPINC1, SERPINH1, SF1, SH2B3, SHANK3, SIK1, SLC2A3, SLC6A2, SLCO2A1, SMAD7, SOX18, SPEG, STAT3, STK11, TBX3, TIMP3, TMEM185A, TMEM240, TNFRSF11B, TNFRSF1A, TPM3, TPMT, TRIM37, UNC13A, VANGL1, VCL, VEGFA, WHRN, WNT10A, WNT4, YAP1, ZIC3, ZSWIM6

Column: elife-30649-supp2.xlsx-brown_Diseases-Matched_Genes_for_Genetic_Associations
Genes (120): ABCA3, ABCA5, ABL1, ACAD8, ACE, ACVR1B, AHCY, AKR1D1, ALDH4A1, ALG9, AP5Z1, ARID1A, ATP6V1B2, ATPAF2, B4GAT1, C1QA, CANT1, CHRNA4, CHRNB2, COASY, CRLF1, CRYBB1, CTSA, CTSH, DCPS, DCTN1, DDHD2, DOLK, DPAGT1, DPH1, DSTYK, EEF1A2, EEF2, EFTUD2, ENG, FAM20A, FANCG, FDPS, FGFR1, FOXL2, FTL, FUCA1, GBA1, GBA2, GPX4, GRHL3, GRN, GSN, HARS2, HEPACAM, HEXB, HPCA, IDH3B, ISCU, JUP, KCNAB2, KCND3, KIAA0319L, LCAT, LHX2, LIG3, MAPT, MINPP1, MIP, MMP9, MTHFR, MYOC, NAGPA, NGF, NOS1, OPCML, P4HB, PCDH19, PFKM, PHKG1, PIGO, PIGT, PIGV, PIK3R2, PLAT, POFUT1, POMT1, POR, PRCC, PRNP, PRPF8, RAX, RBM8A, RPS26, SC5D, SCN2B, SDHB, SEMA4A, SIGMAR1, SIL1, SLC12A5, SLC16A1, SLC25A1, SLC27A4, SLC37A4, SLC52A3, SLC9A1, SMAP2, SNRNP200, SRC, STING1, STT3A, SYT2, TBC1D20, TNPO3, TRAP1, TUBB2A, UBB, VCP, VMA12, VPS45, VPS53, XRCC4, XYLT2, YARS1

Column: elife-30649-supp2.xlsx-cyan_Diseases-Matched_Genes_for_Genetic_Associations
Genes (47): ABAT, ADCY1, AHDC1, ANKRD55, ASPSCR1, AUTS2, B3GALT6, B4GALT1, BCR, BEAN1, CEP104, CERT1, CNTNAP2, DNM1, DRD2, DYM, FXN, GABBR2, GAD1, GIGYF2, GNAO1, GPSM1, HSD17B4, IDUA, KCNA2, KCNT1, KIF21A, LIFR, LMNB2, MAN1B1, MCC, MTOR, PALLD, PCLO, PDE8B, PTCH1, REEP2, SCN3B, SETBP1, SOX9, SPECC1L, ST14, TAF15, TSC1, VAPB, VLDLR, VPS35

Column: elife-30649-supp2.xlsx-darkgreen_Diseases-Matched_Genes_for_Genetic_Associations
Genes (25): B4GALT7, CACNA1H, CD40, CNNM4, COL1A2, CTPS1, DNAAF19, DYNC2I2, GAL3ST1, GSS, HCRT, HSPB8, HTRA2, IL11RA, LAMTOR2, LRMDA, MPO, NBL1, NOP56, PALB2, STUB1, TBX2, UBE3B, WDR81, ZNF335

Column: elife-30649-supp2.xlsx-darkgreen_GO_-_Molecular_Functi-Matched_Genes_Symbols
Genes (13): ABCB9, B4GALT7, CTPS1, EPN3, GSS, HCRT, ICMT, METTL2A, NDEL1, PCYT2, SLC20A1, SLC2A5, TIRAP

Column: elife-30649-supp2.xlsx-darkgrey_Diseases-Matched_Genes_Symbols
Genes (63): AKAP10, AUH, BCL7A, BECN1, C9orf72, CDC42SE2, CDK2AP1, CDK7, CENPK, CIRBP, CRAT, CRK, CSNK1D, GABRA1, GABRG2, GNB1, LRIG2, LYRM7, MAFB, MALT1, MAPK1, MCCC2, MCTP1, MDM4, MEF2C, MPP3, MSI2, MTMR12, MYL4, NCOA3, NFS1, NNT, PANK3, PAPOLG, PIK3R1, PMM2, PMS2, POLB, PRKAR1A, RAB3C, RFK, RMI1, SECISBP2, SERINC3, SKIC3, SLC1A3, SLC25A46, SLC4A5, SMAD2, SPAG9, SPIN1, SPTLC1, SRSF2, ST8SIA4, TBCA, TMEM161B, TMOD1, TRIM23, UBE2A, UGCG, UNC119, UNC13B, USP32

Column: elife-30649-supp2.xlsx-darkgrey_Diseases-Matched_Genes_for_Genetic_Associations
Genes (28): AUH, C9orf72, CRAT, CSNK1D, GABRA1, GABRG2, GNB1, LRIG2, LYRM7, MAFB, MALT1, MAPK1, MCCC2, MEF2C, MYL4, NFS1, NNT, PIK3R1, PMM2, PMS2, PRKAR1A, SECISBP2, SKIC3, SLC1A3, SLC25A46, SPTLC1, UBE2A, UNC119

Column: elife-30649-supp2.xlsx-darkgrey_GO_-_Molecular_Functio-Matched_Genes_Symbols
Genes (9): AUH, CARNMT1, CRAT, NFS1, NNT, PMS2, RFK, SLC1A3, UGCG

Column: elife-30649-supp2.xlsx-darkred_Diseases-Matched_Genes_Symbols
Genes (66): ACP1, ATP6V1E1, BCAP29, BRCC3, C11orf96, CAMLG, CBFB, COQ2, COX17, COX7A2, CRY2, CSAD, CSRP2, DBNDD1, DCLRE1B, DOK1, ECT2, ELP2, ELP4, EMC3, EMC7, ETNPPL, FAM110B, FBXO38, GRAMD2B, GTF2H5, H2AZ1, HSPE1, IL17RE, LDHA, MACROH2A1, MCTS1, MED17, MED23, NCBP2, NDUFB2, NPHP1, NR0B1, OLAH, PDZD7, PIGA, POMP, PSEN1, PSEN2, PSMD10, QDPR, RBX1, RGCC, RHOA, RPS12, RPS8, SAT1, SIVA1, SKP2, SLC15A2, SMNDC1, SPAG6, SRI, TBL2, TDP2, TGDS, TMBIM4, TYW2, UBE2N, VMA21, WRN

Column: elife-30649-supp2.xlsx-darkred_Diseases-Matched_Genes_for_Genetic_Associations
Genes (25): BRCC3, CBFB, COQ2, ELP4, FBXO38, GTF2H5, LDHA, MCTS1, MED17, MED23, NPHP1, NR0B1, PDZD7, PIGA, POMP, PSEN1, PSEN2, QDPR, SAT1, TBL2, TDP2, TGDS, UBE2N, VMA21, WRN

Column: elife-30649-supp2.xlsx-darkred_GO_-_Molecular_Function-Matched_Genes_Symbols
Genes (9): COQ2, CSAD, ETNPPL, NR0B1, QDPR, SIVA1, SLC15A2, TDP2, TGDS

Column: elife-30649-supp2.xlsx-darkturquoise_Diseases-Matched_Genes_Symbols
Genes (50): ADA2, AHCYL1, BBS9, BMAL1, CBFA2T2, CHMP2A, COG7, CPA6, DDX41, DUSP4, ECI1, EIF2B1, ERBB4, FZD3, FZD9, GGT7, HAX1, HSPD1, ID2, LGMN, LY6E, MCAM, MCEE, MLX, MMAA, MN1, NDST1, NUDT1, PCNA, PDE6G, PEBP4, PINK1, PITPNA, PMPCA, PTCHD1, PTS, RIPPLY2, RNMT, RPH3AL, SDR9C7, SLC34A1, SLC9A8, SNU13, SPSB1, ST6GAL1, STAT2, TFEB, TSPEAR, WBP11, ZSWIM7

Column: elife-30649-supp2.xlsx-darkturquoise_Diseases-Matched_Genes_for_Genetic_Associations
Genes (27): ADA2, BBS9, COG7, CPA6, DDX41, EIF2B1, ERBB4, HAX1, HSPD1, MCEE, MLX, MMAA, MN1, NDST1, PCNA, PDE6G, PINK1, PMPCA, PTCHD1, PTS, RIPPLY2, RNMT, SLC34A1, SNU13, STAT2, TFEB, TSPEAR
